Paper: PMC12061034
Source: Rummagene, which extracts columns of genes from supplementary tables. Genes are given as human symbols even where the study used another organism, and not in the table's order.

Column: NIHMS2068097-supplement-Supp.pdf-7-Specificity
Genes (10): CCR7, CD4, CD8A, IL17A, IL2, IL22, KLRB1, NCAM1, TNF, TNFSF8
